Paper: PMC11142667
Source: Rummagene, which extracts columns of genes from supplementary tables. Genes are given as human symbols even where the study used another organism, and not in the table's order.

Column: pgen.1011272.s010.xlsx-Sheet1-Gene_names_primary
Genes (73): LSM5, MT-ATP6, MCM7, PAN3, UQCRC2, YEATS4, ALG14, VCX, MED11, LSM4, MOGS, MT-ND2, MRI1, PAN2, OSGEP, PSD2, PIM1, BCAR1, TSR3, METTL1, COQ4, STK16, MED6, MED17, CIAO1, NAT10, BCL2L11, LSM3, VMA21, AGTPBP1, ALG13, COQ5, WDR12, COQ6, GUF1, NTHL1, MT-ND4, AOX1, NUBP1, GET1, PIF1, MED10, COQ3, UNG, NAT8, GET3, MED4, MOCS3, PES1, MT-CO2, TRMT5, MT-ND5, CIAPIN1, CTU1, EIF3A, MT-ND3, AK2, LSM1, WDR4, COQ7, PAICS, MT-ND6, MT-CO1, CTU2, CLP1, PDK1, MED24, LSM8, PLB1, PSD, FEN1, PPP3CA, URM1
